Paper: PMC4390545
Source: Rummagene, which extracts columns of genes from supplementary tables. Genes are given as human symbols even where the study used another organism, and not in the table's order.

Column: v1.xml-Table_1-Proteins_involved_in_RNA_splicing
Genes (91): ABHD11 ATP5F1B ATP5F1C ATP5F1D ATP5IF1 ATP5ME ATP5PD ATP6V1E1 BOLA1 C1QBP CALR CDC5L CHCHD3 CIRBP CLU CNBP COQ9 COX5A COX5B CPSF6 CYB5A DBI DIABLO DNAJC8 EIF3G EIF4H ELAVL2 FUBP1 FUS FXN GCSH GM2A GRPEL1 GTF2F1 GTF2F2 HADH HAGH HINT2 HNRNPA1 HNRNPA2B1 HSPD1 HSPE1 ISCU KGD4 KHDRBS1 MECP2 MRPL1 MRPL12 MRPL23 MRPL49 MRPS23 NDUFA2 NDUFAF4 NDUFS8 NOLC1 NPM1 NUCLEOLIN NXF1 PARK7 PEBP1 PHB1 PHB2 PRDX6 PSAP PTBP2 PURB QDPR RPL23A RPS15 SARNP SERBP1 SF3A1 SNCB SNRNP70 SNRPA SNRPB2 SNRPC SNRPD1 SNRPD2 SOD1 SRRM1 SSB STOML2 TFAM TIMM9 TXN2 UQCRFS1 VDAC1 YBX1 YBX3 ZRANB2

Column: v1.xml-Table_2-tRNA_Aminoacylation_for_protein_translation
Genes (49): AARS1 BOP1 DARS1 DNPEP DPP3 EEF1G EIF2B3 EIF2B4 EIF2B5 EIF3C EIF3D EIF3L EIF4G2 EPRS1 ERAP1 GARS1 HARS1 IARS2 KARS1 LARS1 MARS1 METAP2 NARS1 NOP56 NOP58 NPEPPS PSMD1 PSMD12 PSMD13 PSMD2 PSMD3 PSMD5 PSMD6 PSMD8 PSME4 PSMG1 QARS1 RARS1 RNPEP RPL10A RPS15A RPS5 SARS1 TARS1 TPP2 VARS1 WARS1 XPNPEP1 YARS1
